Paper: PMC11309398 (part 4 of 5)
Source: Rummagene, which extracts columns of genes from supplementary tables. Genes are given as human symbols even where the study used another organism, and not in the table's order.

Column: pgen.1011359.s040.xlsx-Sheet1-Gene
Genes (93): ACBD7, ACSL3, ADGRB3, AGTPBP1, AIG1, ANKRD17, AQR, ARHGAP32, ARHGAP5, ASAP1, ATP1B1, ATRNL1, ATXN10, BDP1, BIRC6, BMPR2, CAMK4, CCDC91, CCZ1, CEP85, CHD6, CRPPA, CUL5, CWC22, DZIP3, EIF4B, ERC1, ERC2, FAM13B, FASTKD1, FBXO25, FBXW4, FER, FNDC3B, FSIP1, FUT8, GOLPH3, H2BC21, HDAC9, HOMER1, KCNH1, KLHL24, LRRTM4, LZIC, MAGI2, MAP2K4, MAP3K5, MAP7, ME2, MGA, MLIP, MRS2, MTCL1, MYO9A, MYT1L, NCOA2, OGA, PARG, PCCA, PDE4B, PEX5L, PGAP1, PHKB, PIK3R1, PSD3, PTPRM, R3HDM1, RNF144A, RPAP2, RSRC1, RTN4, SATB2, SCAMP1, SENP6, SERGEF, SFMBT2, SHOC2, SLC25A16, SNTG1, SPPL2A, STRN3, TBCEL, TEX2, TIMM23, TMEM116, TMEM165, TNFRSF21, UBE2G1, UIMC1, USP45, ZBTB35, ZSCAN26, ZXDA

Column: pgen.1011359.s041.xlsx-Sheet1-Gene
Genes (261): ABAT, ACBD7, ADGRB3, ADPGK, AGGF1, AGTPBP1, AKAP10, AKT3, ALG8, AMFR, ANKHD1, ANKIB1, ANKRD42, ANKS1B, APLP2, AQR, ARF4, ARHGAP26, ARHGAP32, ARHGAP44, ARMC2, ATF6, ATG2B, ATG4C, ATP23, ATP5F1C, ATP6V1C1, ATRNL1, ATXN1, ATXN7, BABAM1, BMAL2, BMPER, BTBD10, C2CD5, CACNA2D3, CACUL1, CANX, CCDC62, CDC42BPA, CDC42BPB, CDC73, CDK13, CEP290, CEP95, CHD2, CLEC16A, CPLANE1, CRIM1, CSNK1G3, CTNND2, CUL5, DGKB, DGKI, DNMT3A, DRC1, DSCAM, DST, DYNC1LI1, EEF2, EIF3M, EMSY, EPB41L5, ERC1, ERC2, ESCO1, EVI5, EXOSC7, FAM185A, FBXO7, FBXW4, FHOD3, FMN1, FMN2, FMNL2, FOCAD, FOXK2, FSIP1, FTO, GABBR2, GALK2, GALNT18, GARNL3, GINM1, GLCE, GOLM2, GOLPH3, GON4L, GPBP1L1, GRIN2B, GRM5, GSK3B, GSTT1, GTF3C6, H1-2, H2BC21, HACL1, HMGCLL1, IARS1, IBTK, ICA1, ICA1L, INO80, ITCH, KCNH1, KCNMA1, KDM5A, KHDRBS3, KIAA0319, KLHDC10, KLHL2, KLHL20, KLHL24, KRABD5, LDB2, LNX1, LRP1B, MAGI2, MAN1A2, MAP3K1, MAP4K5, MAPK1, MCF2L2, MCTP1, MDN1, ME1, METTL3, MLIP, MMP16, MNAT1, MSH3, MTA3, MTCL1, MVB12B, MYCBP2, MYT1L, NAA25, NALCN, NARS2, NBAS, NECTIN3, NEMF, NIPBL, NOL12, NUP205, PAPSS1, PCMTD1, PCNT, PCNX1, PCNX2, PDXDC1, PHF20, PHKB, PHTF1, PINX1, PITPNM2, PKN2, PLPP1, POLB, POLR2J3, PPP4R3B, PRELID2, PREX2, PRKAR2B, PRKCB, PRRC2C, PTGES3, PTGR1, PTK2, PTPRA, PTPRM, QKI, R3HDM1, RAB2A, RABEP1, RABGAP1, RABGAP1L, RALGAPA1, RASAL2, RBM23, RBM4, RGS7, RHOBTB3, RILPL1, RIMS2, RNF111, RPAP2, RTN1, RYR2, SATB1, SCLT1, SDCCAG8, SEMA3C, SEPSECS, SHOC2, SIAE, SLC16A10, SLC16A14, SLC2A13, SLC30A7, SLC39A10, SLC41A2, SLC6A15, SLCO1A2, SMARCC1, SMN1, SNX13, SNX14, SPCS2, ST7L, STARD3NL, STK33, STRN3, STX12, STX17, STXBP5L, SUZ12, SYNE1, TAB2, TAOK1, TASOR, THRB, TLK1, TMEM181, TMEM245, TMEM50A, TPP2, TRAPPC6B, TRHDE, TRIM2, TRIM33, TRIM37, TRIM58, TRIP12, TRPC1, TRPS1, TTBK2, TTC13, TVP23B, UBA2, UBE2Q2, UBQLN1, UIMC1, USPL1, VPS13A, WDFY1, WDR41, WDR7, YEATS2, YTHDC2, YY1AP1, ZBTB11, ZC3HC1, ZDHHC20, ZNF148, ZNF398, ZNF736, ZNF782, ZNF93, ZSCAN26, ZZEF1

Column: pgen.1011359.s042.xlsx-Sheet1-Gene
Genes (1655): AAGAB, AAK1, AASS, AATF, ABCA10, ABCA5, ABCB10, ABCD3, ABHD18, ABHD2, ABI2, ACACA, ACADM, ACADSB, ACBD6, ACER2, ACP6, ACSL3, ACTB, ACTR2, ACTR3B, ACVR2A, ADAM32, ADAMTS19, ADARB1, ADCY1, ADCY9, ADGRB3, ADGRL2, ADGRL3, ADGRV1, ADPGK, AEBP2, AFDN, AFF1, AFF2, AFF4, AFG3L2, AGAP1, AGGF1, AGK, AGPS, AGTPBP1, AHCTF1, AHI1, AIG1, AK5, AKAP10, AKAP12, AKAP6, AKAP7, AKT3, ALDOC, ALMS1, ALS2, AMBRA1, AMD1, AMN1, AMY2B, ANAPC16, ANAPC2, ANK1, ANK2, ANK3, ANKAR, ANKH, ANKHD1, ANKIB1, ANKRA2, ANKRD12, ANKRD13C, ANKRD17, ANKRD30B, ANKRD36, ANKRD36B, ANKRD42, ANKRD46, ANKS1B, ANO4, ANO5, AP3B1, AP3B2, AP3S1, APBB2, APC, APLF, APPL1, AQR, ARAP2, ARB2A, ARF3, ARFGEF1, ARFGEF2, ARFGEF3, ARHGAP10, ARHGAP12, ARHGAP21, ARHGAP26, ARHGAP32, ARHGAP44, ARHGAP5, ARHGEF12, ARHGEF26, ARHGEF28, ARHGEF7, ARID1A, ARID1B, ARIH1, ARIH2, ARL13B, ARL6IP1, ARMC2, ARMH3, ARNT2, ARPP19, ARPP21, ASAP1, ASCC3, ASH1L, ASIC2, ASPH, ASXL1, ASXL3, ATAD1, ATAD2, ATE1, ATF1, ATF6, ATG2B, ATG4C, ATG5, ATL3, ATM, ATOSA, ATP13A3, ATP2B1, ATP2B4, ATP5F1C, ATP6V0A1, ATP6V1C1, ATP6V1H, ATP8A1, ATP8A2, ATP8B1, ATP8B4, ATP9A, ATP9B, ATRNL1, ATXN1, ATXN10, ATXN2, ATXN7, AUTS2, B3GLCT, B4GALT6, BACH1, BACH2, BARD1, BAZ1B, BAZ2B, BBS5, BBS9, BBX, BDP1, BEND6, BFAR, BICD1, BICDL1, BICRAL, BIRC6, BLTP1, BMAL2, BMP2K, BMPER, BMPR1A, BMPR1B, BMPR2, BMS1, BNIP3L, BPTF, BRAF, BRAP, BRD10, BRINP3, BRWD1, BRWD3, BTBD10, BTBD7, BTBD9, C10orf90, C1QL3, C2CD3, C2CD5, C2orf42, CA8, CACHD1, CACNA1A, CACNA1C, CACNA2D1, CACNA2D3, CACNB4, CACUL1, CADM1, CADPS, CADPS2, CALM2, CAMK4, CAMLG, CAMSAP1, CAMSAP2, CANX, CAP2, CAPRIN1, CAPZA1, CARNMT1, CASK, CBFA2T2, CBFB, CBL, CCAR1, CCDC126, CCDC13, CCDC148, CCDC158, CCDC47, CCDC62, CCDC66, CCDC7, CCDC88A, CCDC90B, CCDC91, CCNB1, CCNY, CCNYL1, CCSER1, CCSER2, CCT2, CCZ1, CCZ1B, CDC14B, CDC27, CDC42BPA, CDC73, CDH20, CDK13, CDK14, CDK19, CDK8, CDKAL1, CDKL3, CDYL, CDYL2, CENPC, CEP192, CEP250, CEP290, CEP350, CEP43, CEP70, CEP85, CEP85L, CEP89, CEP95, CERS6, CFAP210, CFDP1, CHD1, CHD1L, CHD2, CHD6, CHD9, CHM, CHMP5, CHPT1, CHRM3, CHST15, CHSY1, CIRBP, CIT, CLASP1, CLEC16A, CLIP1, CLIP4, CLNS1A, CLOCK, CLPX, CLU, CMPK1, CNKSR2, CNOT6, CNOT6L, CNTN1, CNTN3, CNTN5, CNTN6, CNTNAP5, CNTRL, COBL, COCH, COG2, COG6, COP1, COPA, COPS4, CORO1C, COX5A, CPEB3, CPEB4, CPLANE1, CPNE3, CPSF6, CRACDL, CRBN, CREBBP, CREBRF, CRIM1, CRKL, CRPPA, CRYL1, CRYM, CSGALNACT2, CSMD3, CSNK1G3, CSPP1, CSRNP2, CST3, CSTF3, CTBP1, CTBP2, CTC1, CTCF, CTNNA2, CTNND2, CUL1, CUL3, CUL5, CUX1, CWC22, CWC27, CWF19L2, CYB5R4, CYP2J2, CYP2U1, CYRIB, DBP, DCAF17, DCLK1, DCLK2, DCTN6, DCUN1D4, DDI2, DDX17, DDX21, DDX50, DDX6, DEK, DENND1A, DENND1B, DENND4A, DENND5B, DGKB, DGKD, DGKE, DGKH, DGKI, DHDDS, DHX29, DIS3L2, DKK3, DLAT, DLG1, DLGAP2, DLGAP3, DMD, DMXL1, DNA2, DNAAF11, DNAH14, DNAH5, DNAI4, DNAJB6, DNAJC1, DNAJC11, DNAJC16, DNAJC3, DNAJC6, DNM3, DNPEP, DOCK1, DOCK3, DOCK4, DOK5, DOP1B, DPP10, DPY19L1, DPYD, DPYSL2, DRC1, DRC8, DROSHA, DSCAM, DTNA, DTWD2, DYM, DYNC1H1, DYNC1LI1, DYNC1LI2, DYNC2H1, DYRK1A, DZANK1, DZIP3, EAF2, ECPAS, EDIL3, EEA1, EEF1A1, EEF1AKMT1, EEF2, EEF2K, EEFSEC, EFCAB6, EGLN1, EHMT1, EIF2AK4, EIF2S2, EIF3A, EIF3H, EIF3M, EIF4B, EIF4E3, EIF4G3, ELF2, ELMOD2, ELMOD3, ELP3, EMC2, EML5, EML6, EMSY, ENGASE, ENOPH1, EP300, EPB41L2, EPB41L4B, EPB41L5, EPHX4, EPPIN, EPRS1, EPS15, ERBB4, ERC1, ERC2, ERCC4, ERCC6, ERCC6L2, ERI3, ERMARD, ESCO1, ESYT2, ETFA, ETNK1, ETV5, ETV6, EVI5, EXOC2, EXOC5, EXOC6, EXOC6B, EXOSC7, EXTL3, EYA3, EZH1, FABP3, FAF1, FAM114A2, FAM117B, FAM120A, FAM135A, FAM13B, FAM163B, FAM169A, FAM171B, FAM185A, FAM193B, FAM216A, FAM53B, FANCB, FANCL, FAR2, FARP2, FARS2, FARSA, FASTKD1, FAT1, FAT3, FBXL13, FBXL17, FBXL3, FBXL4, FBXO11, FBXO25, FBXO38, FBXO7, FBXO9, FBXW4, FCHO2, FCHSD2, FDX1, FER, FEZ1, FEZ2, FGD1, FGD4, FGD6, FGF14, FGGY, FIP1L1, FKBP3, FKBP8, FMN1, FMN2, FMNL2, FNBP1, FNBP4, FNDC3A, FNDC3B, FNTA, FOCAD, FOXJ3, FOXK2, FRMD4A, FRY, FSIP1, FTL, FTO, FUT8, GAB1, GABARAPL2, GABBR2, GABPB2, GABRA2, GABRB1, GABRB2, GABRG3, GALK2, GALNT13, GALNT17, GALNT18, GALNTL6, GAN, GAPDH, GAPVD1, GARNL3, GAS2, GAS7, GCLM, GCN1, GDAP1, GDAP1L1, GDAP2, GDI2, GFOD2, GIGYF2, GIN1, GINM1, GKAP1, GLCCI1, GLIS1, GLS, GLS2, GLT8D2, GMPS, GNAO1, GNAQ, GNB1, GNB4, GNPTAB, GOLGA1, GOLGA5, GOLGA8A, GOLGA8B, GOLM1, GOLM2, GOLPH3, GON4L, GPATCH1, GPATCH2L, GPBP1, GPBP1L1, GPLD1, GPR137B, GPR158, GPR75, GPR75-ASB3, GRAMD4, GREB1L, GRHPR, GRIA1, GRID1, GRIN2B, GRIP1, GRIPAP1, GRK3, GRK4, GRM1, GRM8, GSK3B, GSTT1, GTF2F2, GUCY1B1, H1-2, H1-3, H2AC20, H2AC21, H2AZ2, H2BC21, H4C3, H4C4, HABP4, HACE1, HACL1, HADHB, HAT1, HBB, HDAC9, HDGFL3, HEATR5A, HEATR5B, HECTD1, HECTD4, HECW1, HECW2, HERC1, HERC4, HERPUD2, HIBADH, HIPK2, HIPK3, HMBOX1, HMGCL, HMGCLL1, HNRNPA3, HNRNPM, HOMER1, HOOK3, HP1BP3, HPRT1, HPS5, HSP90AA1, HSP90AB1, HSPA12A, HSPA4, HTR4, HTT, HUWE1, HYCC1, IARS1, IBTK, ICA1, ICA1L, IDE, IFNAR1, IFT46, IFT57, IL1RAPL1, ILKAP, ILRUN, INO80, INTS4, INTS6L, INTU, IPO11, IPO7, IPO9, IQCK, IQGAP1, ITCH, ITFG1, ITPKC, ITSN1, JAZF1, JHY, JMJD1C, JPH1, KANSL1L, KAT6A, KAT6B, KATNAL1, KCNH1, KCNH5, KCNH7, KCNJ6, KCNK2, KCNMA1, KCNN2, KCNQ3, KCNT2, KCTD1, KCTD3, KDM1A, KDM1B, KDM4C, KDM5A, KDM8, KDSR, KHDC4, KHDRBS2, KHDRBS3, KIAA0319, KIAA0319L, KIAA1549L, KIDINS220, KIF1B, KIF3B, KIF5A, KIF6, KIFAP3, KITLG, KLHDC10, KLHL2, KLHL24, KLHL3, KLHL8, KMT2C, KMT2E, KMT5B, KPNA3, KPNA5, KPNB1, KRABD5, L3MBTL4, LAPTM4B, LARGE1, LARP1B, LARP4B, LCLAT1, LDB2, LDLRAD3, LIFR, LMBR1, LMBRD1, LMTK2, LNPK, LONP2, LPAR1, LPAR6, LPGAT1, LPXN, LRBA, LRCH1, LRCH3, LRP11, LRP1B, LRP4, LRP6, LRRC49, LRRC7, LRRK2, LRRTM4, LTN1, LUC7L2, LYST, LZIC, M1AP, MACF1, MAGI1, MAGI2, MAGOH, MAN1A2, MAN2A1, MANBA, MAP2K1, MAP2K4, MAP3K1, MAP3K4, MAP3K5, MAP4K5, MAP7, MAPDA, MAPK1, MAPK6, MAPK9, MARK1, MAST1, MBD2, MBD5, MBOAT2, MBTD1, MCCC1, MCF2L2, MCM3AP, MCTP1, MDGA2, MDN1, ME1, ME2, MED12L, MED13, MED13L, MEMO1, METTL3, METTL4, MFF, MFSD8, MGA, MIA2, MIA3, MIB1, MICU1, MIER1, MIGA1, MIMS1, MINDY3, MIOS, MIPOL1, MITD1, MKLN1, MLIP, MLLT3, MLYCD, MMP16, MMP24, MNAT1, MOB1A, MORC3, MORN2, MPP7, MPPED2, MRAP2, MRE11, MRPL19, MRPL30, MRPS35, MRRF, MRS2, MRTFA, MSANTD3-TMEFF1, MSH3, MSH6, MSL1, MSRA, MTCL1, MTDH, MTG2, MTHFD2L, MTM1, MTMR7, MTO1, MTOR, MTR, MTREX, MTX1, MVB12B, MYCBP2, MYH10, MYO5A, MYO9A, MYT1L, N4BP2L2, NAA16, NAA25, NAA35, NAB1, NADK2, NAIP, NALCN, NAP1L4, NAPB, NAPEPLD, NARS2, NAV3, NBAS, NBEA, NBPF15, NCAM2, NCAN, NCEH1, NCKAP1, NCOA2, NCSTN, NDFIP1, NDST3, NDUFA10, NDUFB2, NEBL, NECTIN3, NEK1, NEK4, NELL1, NELL2, NEMF, NEO1, NF1, NFASC, NFATC3, NFIB, NFKB1, NFYB, NIPBL, NKAP, NKIRAS1, NLGN4X, NLK, NLN, NLRP3, NMD3, NME7, NOLC1, NOP14, NPAS3, NPAT, NPEPPS, NPTX1, NR3C2, NRDC, NRF1, NRIP1, NRXN1, NRXN2, NRXN3, NSD1, NSD3, NSMCE2, NSUN6, NTRK2, NTRK3, NUDC, NUP133, NUP153, NUP160, NUP205, NUP42, NUP54, NUP88, OAT, OGA, OGDH, OMA1, ORC4, ORC5, OSBPL11, OSBPL1A, OTUD4, OTUD7B, OTULIN, OXCT1, PACRGL, PAFAH1B2, PAIP2, PAK1, PAK2, PAK3, PAK5, PALS1, PAN3, PANK2, PANK3, PAPOLA, PAPSS1, PARG, PARM1, PATJ, PATL1, PCCA, PCDH10, PCDH17, PCLO, PCM1, PCMTD1, PCNT, PCNX1, PCNX2, PCYOX1, PCYT1B, PDCD10, PDE3B, PDE4B, PDE4DIP, PDE7B, PDE8A, PDHX, PDIA4, PDLIM5, PDPK1, PDS5B, PDZD2, PEAK1, PEBP1, PEX1, PEX3, PEX5L, PEX6, PGAP1, PGD, PHACTR1, PHACTR3, PHAX, PHC3, PHF14, PHF20, PHF20L1, PHIP, PHKB, PHLPP2, PI4KA, PI4KB, PIAS1, PIBF1, PICALM, PIGN, PIK3C2A, PIK3C3, PIK3R1, PIKFYVE, PINX1, PIP4K2B, PITPNC1, PKD2, PKN2, PLEKHA5, PLEKHM2, PLEKHM3, PLOD2, PLPBP, PLPP1, PLPP4, PLPPR4, PLPPR5, PLXNC1, PMS1, PMS2, PNN, POC1B, POLI, POLK, POLR2J3, POLR3A, POLR3C, POM121, POM121C, POU5F1, PPA2, PPFIBP1, PPHLN1, PPIL4, PPIP5K2, PPM1H, PPM1K, PPP1R12B, PPP1R13B, PPP2CA, PPP2R2A, PPP4R1, PPP4R3A, PPP6R2, PPP6R3, PRCP, PRDM4, PRDM5, PRELID2, PRIMPOL, PRKACB, PRKAR2B, PRKCA, PRKCB, PRMT3, PROX1, PRRC2B, PRRG1, PRTFDC1, PRUNE1, PRUNE2, PSD, PSD3, PSEN1, PSMA7, PSMB1, PSMD5, PSME3IP1, PTDSS1, PTGES3, PTK2, PTN, PTP4A2, PTPN11, PTPN4, PTPRA, PTPRG, PTPRJ, PTPRM, PTPRR, PUM1, PXYLP1, QKI, QRICH2, QSER1, QTMAN, R3HDM1, R3HDM2, RAB1A, RAB23, RAB2A, RAB3GAP2, RAB5IF, RAB6A, RAB7A, RABEP1, RABGAP1, RABGAP1L, RABGEF1, RALBP1, RALGAPA1, RANBP2, RANBP9, RAPGEF4, RAPGEF5, RARS1, RASA1, RASA2, RASAL2, RASGRF2, RASGRP1, RB1, RBBP4, RBM23, RBM26, RBM27, RBM33, RBM39, RBM6, RBMS2, REEP3, REL, RELL1, REPS1, REPS2, RERE, REV1, REXO4, RGPD5, RGPD6, RGPD8, RGS7, RHBDD1, RHOBTB3, RHOU, RIC8B, RICTOR, RILPL1, RIMBP2, RIMS1, RIMS2, RLF, RMC1, RMDN3, RMND1, RNF111, RNF115, RNF13, RNF130, RNF138, RNF144A, RNF149, RNF169, RNF180, RNF19A, RNF19B, RNF214, RNF216, RNF220, RNF34, RNF38, RNGTT, ROBO1, ROBO2, ROCK1, RPAP2, RPL22, RPL26, RPL3, RPL36A, RPL36A-HNRNPH2, RPL7, RPRD1A, RPRD1B, RPRD2, RPS20, RPS6KA3, RPS6KA5, RPS6KB1, RPS6KC1, RRAGD, RSBN1, RSF1, RSRC1, RSU1, RTN1, RTN4, RTN4IP1, RUFY2, RYK, RYR2, SAFB, SAFB2, SAMD4A, SANBR, SATB1, SATB2, SBDS, SBF2, SCAF11, SCAF8, SCAP, SCAPER, SCLT1, SCMH1, SCN8A, SCYL2, SDCCAG8, SDF4, SEC11A, SEC24B, SEC31A, SEC62, SEC63, SELENOI, SEMA3D, SEMA4B, SENP1, SENP2, SENP6, SERGEF, SERINC1, SESN3, SESTD1, SETBP1, SETD2, SETD3, SETDB2, SF3B5, SFMBT2, SGMS1, SGPL1, SGTB, SH3GL3, SH3RF1, SHANK1, SHANK2, SHKBP1, SHOC2, SHPRH, SHQ1, SIPA1L2, SKAP2, SKIL, SLAIN1, SLAIN2, SLC12A2, SLC15A4, SLC16A10, SLC16A14, SLC20A2, SLC24A2, SLC25A16, SLC25A26, SLC2A13, SLC30A4, SLC30A6, SLC30A7, SLC33A1, SLC35F5, SLC37A3, SLC38A1, SLC38A9, SLC39A10, SLC41A2, SLC4A10, SLC4A7, SLC60A2, SLC6A15, SLC6A6, SLC8A1, SLC8A2, SLC9A1, SLF1, SLF2, SLTM, SLX4IP, SMAD5, SMAP1, SMARCA5, SMARCC1, SMC1A, SMC3, SMG1, SMN1, SMS, SMYD3, SNAP25, SND1, SNRNP48, SNTB2, SNTG1, SNX11, SNX13, SNX14, SNX25, SNX27, SNX9, SOBP, SOCS7, SORBS1, SOS1, SOS2, SOX13, SPAG16, SPAG5, SPAST, SPATA6, SPATS2, SPC25, SPCS2, SPDYE2, SPDYE2B, SPDYE5, SPDYE8, SPECC1, SPECC1L, SPEN, SPICE1, SPIDR, SPPL3, SPTBN1, SRBD1, SRPK2, SRSF4, SSBP2, SSH2, SSR1, SSX2IP, ST3GAL6, ST6GAL2, ST7L, STAG1, STAM, STAM2, STAMBPL1, STARD3NL, STAU1, STAU2, STK33, STK38, STK39, STOX1, STOX2, STPG2, STRN, STRN3, STT3B, STX12, STX6, STXBP5L, SUCLA2, SUPT3H, SUPV3L1, SUSD1, SUZ12, SV2B, SWT1, SYCP2L, SYN3, SYNDIG1, SYNE1, SYNJ1, SYT1, SYT9, TAB2, TACC1, TAF2, TAF9, TANC2, TANGO6, TANK, TAOK3, TARBP1, TARS2, TARS3, TASOR, TASP1, TBC1D1, TBC1D12, TBC1D30, TBC1D31, TBCD, TBCEL, TBCK, TBPL1, TCAIM, TCEA1, TDRD3, TERF2, TEX2, TEX9, TFDP2, THRB, TIA1, TIAM1, TIMM23, TIMM50, TIMMDC1, TJP1, TLCD4, TLCD4-RWDD3, TLE4, TLK1, TLK2, TM7SF3, TM9SF3, TMCC1, TMED2, TMEFF1, TMEM116, TMEM117, TMEM128, TMEM131, TMEM132D, TMEM135, TMEM138, TMEM165, TMEM181, TMEM192, TMEM232, TMEM245, TMEM50A, TMEM62, TMOD2, TMOD3, TMTC2, TNFRSF11A, TNFRSF21, TNIK, TNKS, TNNI3K, TNPO1, TNPO3, TNRC6A, TNRC6B, TOGARAM1, TOP1, TPST1, TRAM1, TRAPPC6B, TRDMT1, TRHDE, TRIM2, TRIM33, TRIM35, TRIM37, TRIM44, TRIM58, TRIM9, TRIO, TRIP12, TRMT11, TRNT1, TRPC1, TRPM7, TRPS1, TSN, TSPYL1, TTBK2, TTC12, TTC19, TTC28, TTC39C, TTL, TTLL11, TTLL5, TTLL7, TUBGCP3, TULP4, TUSC3, TUT4, TVP23B, TXLNG, TXNDC16, TYRO3, UBA2, UBAC2, UBAP2, UBAP2L, UBE2G1, UBE2K, UBE2Q2, UBE2R2, UBE2V2, UBE3D, UBE4B, UBQLN1, UBR1, UBR2, UBR3, UBR5, UBXN2A, UBXN4, UBXN7, UGGT2, UGP2, UGT8, UHRF2, UIMC1, UNC13B, UNC13C, UNC79, UNC80, UQCRC2, USF3, USP10, USP24, USP25, USP31, USP32, USP33, USP34, USP45, USP47, USP48, USP7, UTP18, UTP4, UVRAG, UXS1, VAMP3, VAPA, VAPB, VCAN, VDAC3, VMP1, VPS13A, VPS13C, VPS35, VPS35L, VPS37A, VPS53, VRK1, VSNL1, VTI1A, VWA3A, VWA8, WAC, WASHC2C, WASHC3, WDFY1, WDR1, WDR17, WDR33, WDR41, WDR43, WDR59, WDR7, WHAMM, WWC3, XPNPEP3, XPO1, XPO4, XPO5, XPO7, XRCC5, XRN2, XYLT1, YEATS2, YME1L1, YPEL2, YTHDC2, YY1AP1, ZBTB10, ZBTB11, ZBTB35, ZBTB41, ZBTB44, ZBTB49, ZC3H12C, ZC3H13, ZC3H6, ZC3HC1, ZCCHC17, ZCCHC2, ZCCHC7, ZCWPW2, ZDBF2, ZDHHC20, ZDHHC21, ZFAND6, ZFP90, ZFPM2, ZFR, ZFX, ZFYVE16, ZFYVE26, ZFYVE9, ZGRF1, ZKSCAN1, ZMPSTE24, ZMYM2, ZMYM4, ZMYM5, ZMYND11, ZMYND8, ZNF124, ZNF148, ZNF236, ZNF254, ZNF257, ZNF277, ZNF292, ZNF337, ZNF346, ZNF347, ZNF362, ZNF418, ZNF425, ZNF430, ZNF451, ZNF483, ZNF493, ZNF506, ZNF512, ZNF528, ZNF532, ZNF561, ZNF562, ZNF567, ZNF577, ZNF608, ZNF626, ZNF638, ZNF680, ZNF736, ZNF737, ZNF749, ZNF766, ZNF800, ZNF827, ZNF841, ZNF880, ZNF91, ZNF93, ZNF98, ZNRF2, ZSCAN26, ZSWIM5, ZSWIM6, ZXDA, ZZEF1, ZZZ3

Column: pgen.1011359.s043.xlsx-Sheet1-Gene
Genes (111): ACSL3, AFF4, AGTPBP1, AMY2B, ANKHD1, ANKIB1, ANKRD13C, ANKRD36B, ARHGAP32, ARHGAP5, ATP6V0A1, ATP9B, ATRNL1, BRAF, BROX, CFAP210, CHMP5, CLNS1A, CLU, CNOT6L, CRPPA, CUL5, CWF19L2, DGKI, DOCK1, DRC1, DYNC2H1, EDIL3, EIF4G3, EPS15, EXOC6B, FAM53B, FAT1, FAT3, FBXO7, FCHO2, FGF5, FNBP1, GABRB1, HACE1, HIBADH, HNRNPM, HOOK3, HPRT1, IBTK, JMJD1C, KCNN2, KLHL24, LMBRD1, LONP2, LPAR1, LPXN, MAN2A1, MGA, MSANTD3-TMEFF1, MTDH, MYO9A, NUP42, PAPSS1, PATL1, PCNT, PHC3, PRUNE2, PTP4A2, PTPN4, PTPRM, QKI, R3HDM1, RAB6A, RALBP1, RALGAPA1, RANBP9, RBM39, RIMS1, RNGTT, RSF1, SCLT1, SENP6, SH3GL3, SHOC2, SLC8A1, SLTM, SMN1, SOX2, SPDYE2B, SPIDR, SRSF1, ST6GAL2, STAM, STXBP5L, SYNE1, TIMMDC1, TMEFF1, TNIK, TTBK2, TTC39C, TTLL11, TTLL7, TXNDC16, UBE2K, UBE2V2, UNC80, VCAN, WAC, WDR41, ZBTB20, ZBTB35, ZC3H13, ZC3H6, ZNF257, ZNF880

Column: pgen.1011359.s044.xlsx-Sheet1-Gene
Genes (214): ACTR3B, ADD3, AGTPBP1, AKT3, ALAS1, AMFR, ANK1, ANKRD12, APLF, ARFGEF2, ARFGEF3, ARHGAP5, ARHGEF7, ARL6IP1, ARMC2, ARNT2, ATM, ATP13A3, ATP6V0A1, ATP9A, ATRNL1, AUTS2, BAZ1B, BMPR1B, BRWD1, CBFA2T2, CCSER2, CDK14, CDYL2, CEP128, CEP350, CEP70, CHCHD6, CHD2, CHMP5, CLASP2, CLPX, COBL, CREBL2, CST3, CUX1, DBP, DCLK1, DENND2A, DGKI, DNAH6, DYNC2H1, EFR3A, EPRS1, ERC1, ERC2, FARP2, FASTKD1, FBXW8, FGD1, FGF14, FHOD3, FNDC3A, GABRB2, GFAP, GLS, GOLGA8A, GOLGA8B, GRHPR, GRIP1, GSTT1, HACE1, HAUS6, HDGFL3, HECTD4, HECW1, HNRNPA3, HOOK3, HP1BP3, IBTK, KCTD1, KDM1A, KDM8, KIAA1328, KIF5B, KITLG, KLHL24, KLHL8, LARP1B, LRP1B, MAGI2, MAN2A1, MANBA, MAP7, MAPK1, ME1, MFN2, MIPOL1, MNT, MTMR7, MTR, MYCBP2, MYH10, MYO9A, NARS2, NBEA, NCAM2, NCOA2, NDST3, NIPBL, NIPSNAP2, NPEPPS, NRXN2, NUDC, NUFIP2, NUP153, NUP205, NUP42, OBI1, OMA1, PAIP2, PCNX2, PDE1A, PDE4DIP, PDE7B, PDIA3, PEAK1, PEX5L, PHF20, PIAS1, PIEZO2, PIK3C2A, PLEKHM3, PPID, PPIL4, PPP2R2D, PRKCB, PRSS12, PSEN1, PSMB1, PTK2, R3HDM1, RAB6A, RABGAP1, RABGEF1, RAPGEF5, RASAL2, RBM23, RBM26, RBM27, RERE, REXO4, RFC1, RHOBTB3, RIC8B, RILPL1, RIMS1, RNF13, RNGTT, ROBO2, RPRD2, RPS20, RPS6KA5, RSL1D1, SAFB, SATB2, SCAF8, SCAP, SEC24B, SECISBP2, SETDB2, SFMBT2, SGPL1, SH3GL3, SHANK1, SLAIN2, SLC41A2, SLC7A8, SMYD3, SNX13, SPPL3, SQLE, SSBP2, ST3GAL5, STAG1, SYN3, SYNE1, TASOR, TBC1D30, TFDP2, TMEM192, TMEM245, TNFRSF11A, TOP1, TPP2, TRIM35, TRIP12, TRPM7, TTBK2, TTLL11, UBE2K, UBE2V2, UROS, USP25, USP34, USP7, UTP18, VEZT, VMP1, VRK1, WDR41, YTHDC2, YY1AP1, ZC3H18, ZCRB1, ZMYM4, ZNF148, ZNF430, ZNF675

Column: pgen.1011359.s047.xlsx-Sheet1-Gene
Genes (758): AAGAB, AATF, ABCA10, ACACA, ACADM, ACER2, ACP6, ACSL3, ACTR3B, ACVR2A, ADARB1, ADGRB3, ADGRL3, ADGRV1, AEBP2, AGK, AGPS, AGTPBP1, AHI1, AIG1, AK5, AK9, AKR1E2, AMBRA1, ANK1, ANK3, ANKIB1, ANKRD17, ANKRD42, ANKRD46, ANKS1B, ANO10, ANO4, ANO5, AP3B2, APP, APPL1, ARB2A, ARFGEF3, ARHGAP10, ARHGAP26, ARHGAP32, ARHGAP44, ARHGEF28, ARHGEF7, ARID1A, ARL3, ASAP1, ASPH, ASPHD1, ASXL3, ATAD1, ATAD2B, ATE1, ATF2, ATG7, ATM, ATOSA, ATP2B4, ATP5F1C, ATP6V0A1, ATP6V1H, ATP8A1, ATP8A2, ATP8B4, ATP9A, ATP9B, ATRNL1, ATXN1, ATXN10, ATXN2, B3GLCT, BBS7, BEND6, BFAR, BIRC6, BLTP1, BMPER, BMPR2, BPTF, BRAF, BRWD1, BTBD10, BUD23, C2CD5, CABLES1, CACNA1C, CACNA1E, CACNA2D3, CACNB2, CACNG3, CACUL1, CADPS, CADPS2, CALCOCO1, CAMK1D, CAMK2G, CAMK4, CAMSAP1, CAP2, CAPRIN1, CARF, CARMIL1, CATSPERE, CBFB, CCDC126, CCDC158, CCDC66, CCZ1B, CDC42BPA, CDH20, CDK14, CDKAL1, CDYL, CEP128, CEP192, CEP83, CEP89, CERS6, CHD2, CHL1, CHM, CHN1, CHPT1, CHST15, CLEC16A, CLIP4, CMPK1, CNKSR2, CNOT10, CNTN1, CNTN5, CNTN6, CNTNAP5, COBL, COG2, COG6, COP1, COX5A, CPEB4, CPNE8, CRBN, CREBBP, CREBRF, CRIM1, CRKL, CRPPA, CSGALNACT2, CSMD3, CSNK1G3, CTC1, CTNNA1, CTNNA2, CUL5, CUX1, CWC22, CYFIP2, DAP3, DCAF17, DCAF6, DCLK2, DCUN1D4, DDI2, DDX17, DENND1B, DENND4A, DGKB, DGKE, DGKH, DGKI, DIAPH2, DLG1, DMD, DNAAF11, DNAI4, DNAJC11, DNAJC16, DNM3, DOCK4, DPP10, DPY19L1, DPYD, DPYSL2, DRC1, DTNA, DYNC1H1, DYNC1LI1, DYNC2H1, DYNC2I1, DYRK1A, EAF2, ECD, ECE1, ECPAS, EEA1, EIF2S2, EIF4G3, ELAVL2, ELF2, ELMOD3, ELP3, EML5, EML6, EMSY, ENGASE, EPB41L5, EPHX2, ERC1, ERC2, ERI3, ESYT2, EXOC6, EXOC6B, EZH1, EZH2, FAF1, FAM117B, FAM120A, FAM135A, FAM13B, FAM169A, FAM171B, FAM185A, FAM193B, FAM216A, FARP2, FARS2, FARSA, FASTKD1, FBXL13, FBXL17, FBXO7, FBXO9, FBXW4, FCHO2, FGGY, FKBP8, FMN1, FMNL2, FNDC3A, FOCAD, FOXK2, FRMD4A, FRY, FSIP1, FTO, FUT8, GABBR2, GABRA4, GABRB1, GABRB2, GABRG3, GALK2, GALNT13, GALNT17, GALNT18, GAPVD1, GIGYF2, GINM1, GLB1, GLS, GLT1D1, GNAQ, GNB4, GOLM1, GPATCH2L, GPBP1, GPHRA, GPLD1, GPR137B, GRHPR, GRIA1, GRIK5, GRIN2B, GRIP1, GRK3, GRM7, GRM8, GSPT1, HABP4, HBS1L, HDAC5, HDGFL3, HECTD1, HECTD4, HECW1, HECW2, HERC1, HERC2, HERC4, HERPUD2, HLCS, HMBOX1, HMGCLL1, HOOK3, HP1BP3, HPRT1, HPS5, HSPA12A, HTR4, HTT, HUWE1, ICA1, IDE, IFT38, IFT46, INTS6L, IQCK, ITM2B, JPH1, KANSL1, KAT6B, KCNH7, KCNK2, KCNN2, KDM1A, KDM4C, KDM5A, KHDRBS3, KITLG, KLHL24, KLHL3, KMT2E, KPNA5, KRABD5, LAPTM4B, LARGE1, LARP1B, LARP4, LCLAT1, LDB2, LMBR1, LMBRD1, LONP2, LRBA, LRCH1, LRCH3, LRP1B, LRP6, LRRC49, LRRC7, MACF1, MAGI2, MANBA, MAP2K4, MAP2K5, MAP3K1, MAP3K5, MAP7, MAPK9, MAPKAP1, MARCHF8, MARK1, MARK4, MCF2L2, MCTP1, MDGA2, MED12L, MED13L, MEIS3, METTL8, MFN1, MFN2, MIB1, MICU1, MICU3, MINDY3, MIPOL1, MLIP, MLLT3, MMP16, MORN2, MRE11, MRPL3, MRPS35, MSH3, MSRA, MTA3, MTCL1, MTDH, MTX2, MVB12B, MYCBP2, MYO9A, MYRIP, N4BP2L2, NADK2, NALCN, NAV2, NAV3, NBAS, NBEA, NCOA2, NCOA6, NDFIP1, NDST3, NDUFB2, NEBL, NEDD4L, NELL2, NEO1, NF1, NF2, NFIB, NIN, NLGN4X, NLK, NME7, NOL10, NOLC1, NPAS3, NPEPPS, NPM1, NRF1, NRG4, NRXN1, NRXN2, NRXN3, NTNG1, NTRK2, NTRK3, NUDC, NUP133, NUP42, OGDH, OPTN, ORC4, ORC5, OTULIN, OXNAD1, PACRGL, PAIP2, PAK1, PAK3, PAPSS1, PARM1, PARP8, PATL1, PCCA, PCM1, PCNT, PCNX1, PCNX2, PCSK5, PDE1C, PDE4B, PDHX, PDK1, PDZD2, PEAK1, PEX3, PEX5L, PGAP1, PHACTR1, PHACTR2, PHACTR3, PHC3, PHF20, PHF21A, PHIP, PIAS1, PIGN, PIK3C3, PITPNM2, PKN2, PLEKHA5, PLEKHM3, PLPBP, PLPPR4, PLPPR5, PLXNC1, POLI, POLR3C, POU2F1, PPP1R13B, PPP2CB, PPP2R2B, PPP4R1, PPP6R2, PPP6R3, PPWD1, PRDM2, PRDM5, PRELID2, PRKACB, PRKAR1B, PRKCA, PRKCB, PRMT5, PRPSAP2, PRRC2B, PRUNE2, PSMA7, PSMB1, PSMB5, PSMD5, PTGR1, PTK2, PTPN12, PTPN13, PTPN4, PTPRA, PTPRK, PTPRM, PUM1, QTMAN, R3HDM1, RAB11FIP1, RAB23, RAB2A, RABGAP1, RAD23B, RAD54L2, RALBP1, RANBP2, RAP1B, RAPGEF5, RARS1, RASA1, RASGRP1, RB1, RBFOX1, RBM23, RBM26, RBM39, REEP1, REL, REPS2, RERE, RGPD2, RGPD3, RGPD5, RGPD6, RGPD8, RGS7, RHBDD1, RHOBTB3, RHOT1, RICTOR, RILPL1, RIMS1, RIMS2, RLF, RMDN3, RNF111, RNF13, RNF130, RNF169, RNF24, RNF34, RNF38, RNGTT, ROBO2, ROCK1, RPAP2, RPS6KA3, RPS6KA5, RPS6KC1, RSRC2, RSU1, RTN4, RUSC2, RYK, RYR2, SAFB2, SANBR, SATB2, SCAP, SCAPER, SCFD1, SCLT1, SCMH1, SCYL2, SDF4, SEC11A, SEC24B, SEC63, SETD2, SETD3, SETDB2, SEZ6L2, SGMS1, SGPL1, SH3D19, SH3GL3, SH3GLB1, SH3KBP1, SHPRH, SHQ1, SLAIN2, SLC12A2, SLC15A4, SLC20A2, SLC22A10, SLC25A16, SLC25A26, SLC2A13, SLC30A7, SLC37A3, SLC38A6, SLC38A9, SLC39A8, SLC45A4, SLC4A10, SLC8A1, SLC8A2, SLF1, SLTM, SMAD5, SMAP2, SMARCA5, SMARCC1, SMURF2, SND1, SNTG1, SNTG2, SNX27, SOCS7, SORCS1, SPAG16, SPAST, SPEN, SPIDR, SPPL3, SSBP2, ST3GAL6, ST6GAL2, ST7L, STAM, STAMBPL1, STARD3NL, STAU1, STIL, STK3, STK39, STT3B, STX6, STXBP5L, SUV39H2, SUZ12, SV2B, SWT1, SYN3, SYNE1, SYNJ1, SYT1, SYT16, SYT9, TAB2, TACC1, TARBP1, TARS3, TASP1, TAX1BP1, TBC1D1, TBC1D5, TBCD, TENM3, TERF2, TFDP2, THRB, TIAM1, TIMMDC1, TLK1, TM9SF3, TMED2, TMEM116, TMEM132D, TMEM135, TMEM161B, TMEM181, TMEM232, TMEM245, TMEM260, TMEM268, TMEM50A, TMEM87A, TMOD2, TNIK, TNPO3, TNRC6B, TPP2, TPST1, TRAPPC6B, TRIM33, TRIP12, TRMT11, TRPC1, TRPM7, TSN, TTBK2, TTC1, TTC13, TTC19, TTC39C, TTL, TTLL1, TTLL11, TXNDC16, TYRO3, UBA2, UBAP2, UBE2G1, UBE2Q2, UBE3A, UBE4B, UBN2, UBP1, UBQLN1, UBR2, UBR3, UGGT2, UIMC1, UNC13C, UNC79, USP22, USP24, USP7, UTP4, VAMP3, VAPB, VDAC3, VMP1, VPS13A, VPS13C, VPS35L, VPS37A, VWA8, WDR1, WDR17, WDR33, WDR37, WDR7, XPO1, XRN2, YAF2, YY1AP1, ZBTB35, ZC3HC1, ZCCHC17, ZDBF2, ZDHHC20, ZDHHC21, ZFPM2, ZFX, ZGRF1, ZKSCAN1, ZMPSTE24, ZMYM2, ZMYND8, ZNF124, ZNF208, ZNF236, ZNF292, ZNF337, ZNF532, ZNF680, ZNG1E
